Gene lists read by software from the paper's tables and supplementary files (Rummagene). Names were converted to human gene symbols, whatever the organism studied; row order is not kept.

Genes (8): AR, BSG, CASP4, COX5A, ERMAP, FLT3LG, KY, MTR
Column: bdj-10-e85499-s001.xlsx-iNaturalist_BugGuide-stateProvince
Caption: One hundred and thirty-five occurrence records of H.squamosus were analysed (Suppl. material **1**)  Heilipussquamosus records observed in this study, separated by record type

Paper: PMC9836544
